Source: Rummagene, which extracts columns of genes from supplementary tables. Genes are given as human symbols even where the study used another organism, and not in the table's order.

Genes (1907): ABCA2, ABCA7, ABCB8, ABCC5, ABCD4, ABHD12, ABHD14B, ABHD16A, ABI1, ABI2, ABL2, ABLIM3, ABTB1, ACAD10, ACADM, ACBD4, ACOT8, ACOX3, ACP1, ACSF2, ACSF3, ACSL4, ACTMAP, ACTN4, ACTR1B, ACTR3B, ACYP1, ADAM15, ADAMTS14, ADAMTSL4, ADAMTSL5, ADAR, ADCY7, ADD3, ADGRD1, ADGRE2, ADGRV1, ADSS1, AFDN, AFMID, AFTPH, AGAP3, AGBL5, AGPAT1, AGTPBP1, AGTRAP, AHI1, AKAP8L, AKAP9, AKR1A1, AKR1E2, AKT1, AKT2, ALDOA, ALG10, ALG13, ALG2, ALKBH6, ALMS1, ALOX5, AMBRA1, AMDHD2, AMHR2, AMN1, AMT, ANK1, ANK3, ANKHD1, ANKLE1, ANKMY1, ANKRD10, ANKRD16, ANKRD17, ANKRD28, ANKRD33, ANKS3, ANLN, ANXA2, ANXA6, AOPEP, AP1G2, AP3D1, AP5Z1, APBB3, APC, APLP1, APLP2, APOBEC3D, APPL2, APRT, APTX, AQP1, AQP10, ARAP1, ARAP3, ARFGAP2, ARFGAP3, ARFIP2, ARHGAP11B, ARHGAP12, ARHGAP17, ARHGAP8, ARHGEF1, ARHGEF12, ARHGEF19, ARHGEF40, ARHGEF6, ARHGEF7, ARID1B, ARIH2, ARL16, ARL4A, ARMC10, ARMC6, ARMCX6, ARPC1B, ARPC4, ARPC4-TTLL3, ARRB2, ARRDC2, ARVCF, ASAH2B, ASAP2, ASCC2, ASIC1, ASIC3, ASIC4, ASL, ASXL1, ATAD5, ATAT1, ATF2, ATF6, ATG12, ATG16L2, ATG4B, ATG4D, ATOSA, ATP11A, ATP11C, ATP13A3, ATP2A1, ATP5F1D, ATP5MC2, ATP5MG, ATP6AP2, ATP6V0B, ATP8B3, ATPAF2, ATXN2L, ATXN7L2, ATXN7L3, AUH, AURKC, AXIN1, AZU1, B4GALNT1, B4GALT3, BACC1, BAG6, BAIAP2, BAP1, BARD1, BBS9, BCAP29, BCAT2, BCL2L11, BCL9L, BCLAF1, BCLAF3, BCORL1, BCS1L, BICD1, BID, BIN1, BIRC7, BMP1, BOD1L1, BOK, BOLA3, BORA, BORCS8-MEF2B, BPTF, BRCC3, BRD1, BRD3OS, BRD8, BRD9, BRF1, BRPF3, BTBD10, BTBD3, BTD, BTN3A1, BTN3A2, BTNL9, BUD23, C12orf76, C17orf75, C19orf12, C19orf44, C1orf159, C1orf52, C20orf204, C21orf58, C5orf24, C5orf63, C6orf52, C8G, CACNB3, CALM1, CALML4, CALU, CAMK2G, CAMKK2, CAMSAP2, CAMTA2, CANT1, CAPN12, CAPN15, CAPRIN2, CARD9, CARS2, CASD1, CASP8, CATSPER1, CATSPER2, CATSPERZ, CBX7, CCAR1, CCDC106, CCDC116, CCDC12, CCDC136, CCDC14, CCDC150, CCDC154, CCDC159, CCDC18, CCDC180, CCDC24, CCDC57, CCDC61, CCDC66, CCDC74A, CCDC77, CCDC78, CCDC88A, CCDC88B, CCDC88C, CCDC91, CCDC92, CCNK, CCNL2, CCNT2, CCP110, CCT3, CD151, CD163L1, CD22, CD37, CD40, CD44, CD46, CD47, CD58, CDCA3, CDCA7, CDH24, CDK10, CDK11A, CDK16, CDK5RAP3, CEACAM1, CELF1, CELF2, CELF6, CELSR2, CENATAC, CENPA, CENPE, CENPI, CENPK, CENPS-CORT, CENPT, CENPV, CEP104, CEP164, CEP192, CEP290, CEP350, CEP41, CEP43, CEP44, CEP57L1, CEP70, CEP78, CEP95, CERCAM, CERS4, CERT1, CFAP20DC, CFAP251, CFAP410, CFAP70, CFP, CHCHD6, CHD1L, CHD3, CHEK2, CHKB, CHTF18, CIAO2A, CIAPIN1, CIB2, CIRBP, CKLF, CLASP1, CLBA1, CLCC1, CLEC16A, CLEC2D, CLIP1, CLN8, CLTCL1, CMC1, CNDP2, CNIH3, COA1, COASY, COL6A2, COL6A5, COL9A3, COMMD4, COMMD6, COMT, COPB2, COPS5, COPS6, COQ6, COX11, CPAP, CPEB4, CPNE1, CPNE7, CPSF7, CPT1B, CRACR2A, CRACR2B, CRAMP1, CRAT, CREB3, CRELD1, CREM, CRIP2, CRK, CROCC, CRTC1, CRTC2, CRYBG2, CRYL1, CS, CSAD, CSDE1, CSGALNACT2, CSMD1, CSNK1E, CSNK2A1, CSPP1, CTBS, CTC1, CTNND1, CTNS, CTTN, CUL5, CUTA, CWC27, CXXC1, CYB5R1, CYB5R5, CYBC1, CYP2R1, D2HGDH, DALRD3, DAZAP1, DBF4B, DCAF16, DCAF17, DCAF6, DCAF8, DCAKD, DCLRE1C, DCTD, DCTN2, DCUN1D4, DCXR, DDIAS, DDR1, DDX17, DDX31, DDX46, DDX5, DDX55, DECR1, DECR2, DEDD2, DEF6, DEF8, DENND10, DENND6B, DERL2, DERL3, DFFB, DGKQ, DGKZ, DGLUCY, DGUOK, DHDDS, DHPS, DHRS11, DHRS4, DHX34, DHX57, DIABLO, DIP2A, DLG1, DMAC2L, DMD, DMTF1, DNAAF3, DNAJB14, DNAJB4, DNAJC11, DNAJC19, DNAJC21, DNAJC27, DNASE1, DNHD1, DNM1, DNM1L, DNMT3B, DOCK6, DOCK9, DOK1, DOK2, DOK3, DONSON, DOP1A, DOT1L, DPAGT1, DPH3, DPH5, DPH7, DPP7, DPP8, DPY19L3, DPY19L4, DRC4, DROSHA, DST, DTNBP1, DTX2, DUS2, DUS4L, DUSP28, DVL1, DVL2, DXO, DYNC1I2, DYNLL1, DZIP3, E2F6, E4F1, EBPL, ECD, ECT2, EDEM1, EDEM2, EEF1D, EFCAB14, EFHC1, EGF, EHBP1, EHMT2, EI24, EIF2B4, EIF3E, EIF4A1, EIF4G2, EIF4H, ELAC1, ELF2, ELK1, ELMOD3, ELOB, ELOC, ELOVL1, EMC9, EME2, EMID1, EML2, EML3, EMSY, ENGASE, ENO3, ENOSF1, ENTPD4, ENTPD6, ENTR1, EPB41, EPB41L1, EPG5, EPOR, ERC1, ERCC3, ERGIC3, ERI1, ETF1, ETV2, EXOC3, EXOC7, EXOG, EXOSC8, EXOSC9, FAAP100, FAAP20, FAHD2B, FAIM, FAM111A, FAM133B, FAM135A, FAM13B, FAM156A, FAM193B, FAM219B, FAM227B, FAM3A, FAM53C, FANCD2, FANCE, FANCL, FASTKD1, FASTKD3, FAXDC2, FBXL12, FBXL13, FBXL2, FBXL3, FBXO22, FBXO25, FBXO41, FBXO44, FBXW11, FCRLB, FDFT1, FDPS, FDXR, FGD6, FGFR1OP2, FGGY, FHAD1, FHIP2B, FKBP7, FKRP, FLOT1, FLOT2, FLT3LG, FLVCR1, FMNL3, FMR1, FMR1NB, FN1, FNBP1, FNBP4, FOXM1, FRMD8, FUBP1, FUT1, FUZ, FXR1, FYN, FYRD1, G3BP2, GABBR1, GABPB1, GABPB2, GAK, GALK1, GALNS, GALNT11, GALNT7, GALT, GANC, GATAD2A, GATD1, GATD3, GBA2, GCFC2, GCLC, GCNT2, GDAP2, GDPD3, GEMIN7, GEMIN8, GEN1, GGA1, GGCT, GGT1, GIGYF2, GINS3, GIPR, GIT2, GK, GK5, GLB1, GLI4, GLMN, GLYR1, GMFG, GMIP, GMPPA, GNAS, GNB3, GNPDA1, GNPTG, GOLGA3, GOLGA8A, GOLIM4, GOLM2, GORASP1, GPBP1, GPC2, GPCPD1, GPN3, GPR108, GPR137, GPS1, GPX4, GRB10, GRB7, GRN, GSDMB, GSTM4, GSTT1, GTF2B, GTF2H2, GTF2H2C, GTF3C1, GTPBP2, GUSB, H2BC11, HACE1, HAGHL, HAPLN3, HAUS7, HAX1, HCFC1R1, HCN3, HDAC1, HDAC10, HDAC11, HDAC6, HDAC7, HDHD2, HELLS, HELQ, HEMK1, HEXD, HFE, HIBCH, HIPK3, HIRA, HIRIP3, HK1, HLTF, HM13, HMBOX1, HMG20B, HMGXB4, HNRNPC, HNRNPH1, HNRNPU, HOMEZ, HPS1, HROB, HSD11B1L, HSF2, HSF4, HSP90AB1, HSPBP1, HYCC2, HYI, ICAM5, ICMT, ICOSLG, IDH3A, IDUA, IFI27L1, IFT122, IFT140, IFT27, IFT81, IFT88, IGF2BP2, IGFLR1, IGSF11, IKBKG, IKZF4, IL10RA, IL11RA, IL40, ILK, IMMP1L, IMMT, IMPDH1, INCENP, INF2, ING4, ING5, INO80E, INPP5K, INTS12, INTS13, INTS6L, INVS, IP6K2, IPO13, IQCE, IQSEC2, IRF3, IRF7, IST1, ITGAX, ITGB1, ITGB1BP1, ITM2C, ITPR1, ITSN1, JADE2, JMJD7-PLA2G4B, JUP, KANK2, KANSL2, KANSL3, KAT2A, KAT5, KATNA1, KATNAL1, KATNB1, KCNAB2, KCNQ5, KCP, KCTD20, KCTD9, KDM4B, KDM4C, KDM5B, KDM6A, KDM8, KIAA0586, KIAA1191, KIF13A, KIF18A, KIF21A, KIF21B, KIF23, KIFC3, KIZ, KLC1, KLHDC10, KLHL17, KLHL2, KLHL20, KLHL24, KLHL5, KLHL8, KMT2A, KMT5C, KPNA5, KPTN, KRABD3, KRABD4, KREMEN1, KRI1, KRIT1, KSR1, KTN1, KYAT1, KYNU, L1CAM, L3MBTL2, LAMA5, LAMB3, LAPTM5, LARP4, LARP7, LARS1, LCAT, LCMT1, LDLR, LDLRAP1, LEPROT, LETM2, LETMD1, LHPP, LIAS, LIG1, LIN9, LIPT1, LMBR1L, LMO2, LONP2, LPCAT4, LRCH3, LRP8, LRRC8B, LRRCC1, LRRFIP2, LRTOMT, LSM14B, LSS, LTBP4, LTK, LUC7L, LYRM1, LYSMD4, MACROH2A1, MAD1L1, MAGEA2, MAGEA6, MAMDC4, MAN2A2, MANEAL, MAP2K7, MAP3K12, MAP3K7, MAP4K4, MAPK12, MAPK15, MAPK8IP3, MAPK9, MAPKAP1, MAPT, MARK2, MARK3, MAST3, MATCAP1, MATR3, MAZ, MBD1, MBD6, MBTD1, MCM9, MCOLN1, MEAF6, MEAK7, MECOM, MECR, MED15, MED16, MED24, MED31, MEF2B, MEGF8, MEIS2, MELTF, METRN, METTL1, METTL15, METTL22, METTL23, METTL26, METTL27, METTL6, MFF, MFGE8, MFSD11, MFSD12, MFSD2B, MGA, MGAT5, MGRN1, MIA2, MIB2, MICAL2, MICALL2, MICOS10, MICOS10-NBL1, MIDN, MIEF1, MIGA2, MINK1, MIPOL1, MIS18BP1, MITD1, MKNK1, MKNK2, MKS1, MLLT10, MLX, MLXIPL, MMAB, MMP19, MMS19, MMS22L, MNMIP1, MOCS1, MOSPD1, MPDZ, MPHOSPH9, MPI, MPPE1, MPV17, MPZ, MPZL1, MR1, MRPL2, MRPL52, MRPL55, MRPL9, MRPS11, MRPS18C, MRPS2, MRRF, MSH5, MST1R, MSTO1, MTA1, MTCH1, MTCP1, MTERF1, MTERF4, MTFR1L, MTG1, MTHFSD, MTIF3, MTMR1, MTMR11, MTMR14, MTMR3, MTMR8, MTNAP1, MTO1, MTRR, MTSS2, MUC15, MUTYH, MVK, MXD3, MYADM, MYB, MYCBP, MYCBP2, MYL4, MYL5, MYL6, MYNN, MYO18A, MYO18B, MYO1F, MYO9B, MYRF, MYSM1, MZF1, N4BP2, NAB1, NACA, NAP1L4, NAPEPLD, NAPRT, NASP, NAT1, NAT9, NBPF12, NBPF15, NBPF3, NCAPG2, NCOA2, NCOA6, NCOR1, NCOR2, NCS1, NDE1, NDEL1, NDOR1, NDRG2, NDUFA3, NDUFAF1, NDUFAF5, NDUFAF6, NDUFB1, NDUFB8, NDUFS7, NDUFV1, NDUFV3, NECAB3, NEDD1, NEDD8, NEIL2, NEK9, NELFE, NEMP1, NEURL4, NFATC2IP, NFIX, NFRKB, NFYA, NGLY1, NICN1, NIN, NIPA2, NIPSNAP3B, NMNAT3, NMRAL1, NOL12, NOL8, NONO, NOP56, NOTUM, NPAS1, NPIPA1, NPIPB4, NPM1, NPRL2, NPRL3, NQO2, NR1H3, NR2C1, NR2C2, NRSN2, NSD2, NT5C, NT5C3B, NT5DC4, NTAN1, NTAQ1, NTMT1, NTRK1, NUBP2, NUDCD3, NUDT17, NUDT2, NUDT22, NUDT7, NUMA1, NUP214, NUP42, NUP62, NUP98, NVL, NXF1, OBSCN, OCEL1, OCIAD1, ODF2, ODR4, OFD1, OGFOD2, OGFOD3, OPA1, ORAI2, ORC3, OSBPL6, OSBPL8, OSBPL9, OSGEPL1, OTUD4, OTUD5, OXR1, P2RX1, P2RX4, P2RX6, P4HA2, PABPC1, PABPC1L, PACRGL, PAEP, PALS1, PAM16, PAN3, PAPLN, PAQR3, PAQR6, PARD3, PARPBP, PATL1, PAXBP1, PAXX, PCBP4, PCGF3, PCM1, PCNX3, PCSK4, PCSK7, PCYT1A, PDCD10, PDCD6, PDE11A, PDE4DIP, PDK1, PDLIM7, PDXK, PEA15, PEX16, PEX19, PEX5, PFKFB2, PFKM, PGAP2, PGAP3, PGBD1, PGGHG, PGM3, PHB2, PHC1, PHF20L1, PHF21A, PHF5A, PHF7, PHKA2, PHKB, PHPT1, PHYKPL, PI4KA, PI4KB, PIBF1, PICALM, PIEZO1, PIF1, PIGN, PIGO, PIGP, PIGQ, PIK3CG, PIKFYVE, PILRB, PIMREG, PIP5K1B, PISD, PITPNM2, PKIG, PLA2G6, PLAGL1, PLCB2, PLD1, PLD3, PLEKHA2, PLEKHA4, PLEKHA5, PLEKHA8, PLK3, PLSCR1, PLXNB2, PLXNB3, PML, PMM2, PMS2, PNCK, PNPLA6, POC1A, POC1B, POC5, POFUT2, POGLUT1, POLB, POLDIP3, POLK, POLM, POLR2F, POLR2J3, POMT1, POMT2, PORCN, POU6F1, PPARGC1B, PPCDC, PPFIA1, PPIA, PPIG, PPIL3, PPIP5K1, PPIP5K2, PPOX, PPP1R12A, PPP1R12C, PPP1R13L, PPP1R37, PPP1R3E, PPP1R7, PPP2R5A, PPP3CB, PPP6R3, PPWD1, PRAME, PRC1, PRDM15, PREX1, PRICKLE4, PRIMPOL, PRKAB2, PRKAG1, PRKAR1A, PRKCB, PRKCSH, PRKRIP1, PRMT5, PRMT7, PRPF40B, PRPSAP2, PRR13, PRR14, PRRT1, PRSS16, PRXL2C, PSME2, PSME3IP1, PSMG1, PSMG4, PSPH, PTBP1, PTBP2, PTCH2, PTK2, PTK2B, PTP4A2, PTPN18, PTPN6, PTPRC, PTPRF, PTS, PUF60, PUM1, PUS1, PUS3, PVR, PXMP4, PXN, PYM1, QKI, QRICH2, QTMAN, QTRT1, R3HDM1, RAB23, RAB26, RAB27A, RAB28, RAB3IP, RAB6A, RABGAP1L, RABL2B, RACGAP1, RAD1, RAD17, RAD51D, RAD52, RAD9A, RALGAPA1, RALGAPB, RALY, RANGAP1, RAP1A, RAP1B, RAP1GAP, RASIP1, RASSF1, RASSF7, RBBP9, RBCK1, RBM11, RBM20, RBM23, RBM3, RBM33, RBM39, RBM5, RBM6, RC3H1, RCCD1, RCE1, RCHY1, RCSD1, RECQL4, RELCH, REPS1, RER1, RERE, REV1, REX1BD, REXO2, RFC2, RFC5, RFNG, RFX2, RGL2, RGS20, RHBDD1, RHBDD2, RHBDF2, RHCE, RHOBTB3, RHOH, RHPN1, RIF1, RIMS3, RINL, RIOK1, RIPOR3, RNASE1, RNASET2, RNF10, RNF115, RNF123, RNF146, RNF167, RNF170, RNF207, RNF216, RNF24, RNF38, RNF8, RNFT1, RNH1, RNMT, RNPS1, RO60, ROGDI, RPE, RPL10, RPL10A, RPL17, RPL18A, RPL23, RPL37A, RPL7L1, RPLP0, RPP21, RPRD1A, RPS6KA3, RPS6KB2, RPS6KL1, RPS7, RPS9, RSPRY1, RSRC2, RTBDN, RTF2, RTKN, RTKN2, RTN2, RTRAF, RUFY2, RUFY3, RWDD3, RXYLT1, S100A13, SACK1A, SAMD4A, SAMD4B, SAP30BP, SAT1, SAT2, SAXO2, SAXO6, SBF1, SCAP, SCIN, SCLY, SCMH1, SCN9A, SCO1, SCYL1, SDCCAG8, SDR39U1, SEC22C, SEC24C, SEC31A, SEC31B, SEC61A2, SECISBP2, SECISBP2L, SELENBP1, SENP5, SENP6, SEPSECS, SERBP1, SERPINB1, SETD5, SETD6, SETD9, SETMAR, SETX, SF1, SFI1, SFPQ, SFXN2, SFXN5, SGO1, SGSH, SGSM3, SH2B1, SH2D2A, SH2D3A, SH3BP2, SH3BP5L, SH3GLB2, SH3PXD2A, SH3YL1, SHFL, SHMT2, SHOX2, SHPRH, SIGLEC10, SIGLEC6, SIMC1, SIN3B, SINHCAF, SIPA1L1, SIRT2, SKA2, SKIC2, SKIL, SKP1, SLC12A5, SLC16A5, SLC22A4, SLC24A1, SLC25A13, SLC25A19, SLC25A35, SLC25A37, SLC25A39, SLC25A42, SLC29A1, SLC29A2, SLC2A11, SLC2A8, SLC33A2, SLC35A5, SLC35D4, SLC35E2B, SLC35H1, SLC37A4, SLC38A1, SLC38A6, SLC38A9, SLC43A1, SLC45A4, SLC66A3, SLC67A1, SLC68A1, SLC6A6, SLC7A11, SLC7A6, SLC9A5, SLFN14, SLMAP, SLX4, SMARCA4, SMARCE1, SMC4, SMC5, SMG7, SMIM11, SMIM7, SMPD4, SNAP23, SNAPC2, SNAPIN, SNRPB, SNUPN, SNX22, SNX5, SOCS7, SOD2, SORBS1, SP100, SP140L, SPAG1, SPAG4, SPAG6, SPART, SPATA20, SPATA7, SPATS2, SPC24, SPCS2, SPEG, SPG7, SPHK2, SPIDR, SPIN2B, SPTA1, SPTAN1, SPTBN2, SREBF2, SREK1, SREK1IP1, SRPK2, SRSF4, SS18, SSBP3, SSBP4, SSH1, SSR2, SSR4, SSX2IP, SSX3, ST3GAL3, ST3GAL5, ST6GALNAC1, ST6GALNAC4, ST7, ST7L, STAG2, STAP2, STARD3, STAT5B, STAT6, STAU2, STEAP1B, STEAP3, STIL, STING1, STK36, STK40, STPG1, STRADA, STRBP, STRIP2, STUB1, STX16, STX2, STXBP5, STYXL1, SUGP2, SUMF2, SUN1, SUPT7L, SUSD3, SYCP2L, SYNE4, SYNJ2BP, SYNRG, SYP, SZT2, TAB3, TAF1A, TAF1C, TAF1D, TAF6, TANGO2, TANK, TARBP1, TARBP2, TASOR, TASOR2, TBC1D13, TBC1D14, TBC1D23, TBC1D32, TBC1D5, TBC1D7, TBCD, TBL1X, TBL1XR1, TBL2, TCAIM, TCEA2, TCF25, TCF3, TCF7, TCIRG1, TCOF1, TCTN1, TCTN3, TDG, TDP1, TEDC1, TENT2, TEP1, TEPSIN, TERF1, TESPA1, TEX15, TEX264, TEX30, TFDP2, TFPI, TGFB1I1, TGFBR1, THOC2, THOC5, THTPA, THUMPD2, THUMPD3, TIA1, TINAGL1, TIRAP, TJP2, TKFC, TLK2, TM2D1, TM4SF19, TM6SF1, TMBIM4, TMC6, TMC8, TMCC1, TMEM106C, TMEM107, TMEM120A, TMEM126A, TMEM126B, TMEM127, TMEM129, TMEM143, TMEM14C, TMEM150A, TMEM164, TMEM168, TMEM175, TMEM192, TMEM198, TMEM214, TMEM218, TMEM222, TMEM234, TMEM25, TMEM267, TMEM273, TMEM39A, TMEM39B, TMEM41A, TMEM41B, TMEM44, TMEM45A, TMEM50B, TMEM52, TMEM53, TMEM63B, TMEM9, TMEM91, TMEM94, TMTC4, TMUB2, TNFRSF14, TNIK, TNK2, TNNT1, TNRC18, TNRC6A, TNRC6C, TOM1, TOP3A, TOP3B, TOP6BL, TOPBP1, TPM1, TPM2, TPP2, TPPP3, TPTE, TRA2A, TRAIP, TRAK2, TRAPPC13, TRAPPC2, TRDMT1, TREX2, TRIM16, TRIM27, TRIM37, TRIM6, TRIM6-TRIM34, TRIM65, TRIM67, TRIT1, TRMT1, TRMT10B, TRMT11, TRMT13, TRMT2B, TRMU, TRO, TROAP, TRPC1, TRPT1, TSC22D2, TSC22D4, TSEN15, TSEN2, TSKS, TSLIG1, TSN, TSNARE1, TSPAN17, TSPAN18, TSPAN32, TSPAN4, TSPOAP1, TSPYL2, TTC14, TTC28, TTC3, TTC7A, TTC8, TTL, TTLL3, TTLL5, TTPAL, TUBB3, TUBGCP4, TUFT1, TUT4, TXNL4A, TYMP, TYROBP, U2AF1, U2AF1L4, UBE2H, UBE2J2, UBE2V1, UBE2W, UBE3A, UBL5, UBP1, UBXN11, UCKL1, UEVLD, UFD1, UFM1, UGP2, UIMC1, ULK3, UNC50, UNK, UPF3A, UPP1, URI1, UROS, USP15, USP21, USP45, USP54, USPL1, UXS1, VEPH1, VEZT, VILL, VPS11, VPS26C, VPS28, VPS29, VPS51, VPS53, VWA1, VWA7, VWDE, WARS1, WASF1, WASHC2A, WASHC2C, WASHC4, WBP1, WDR19, WDR25, WDR27, WDR35, WDR37, WDR4, WDR45, WDR55, WDR62, WDR73, WDR90, WDTC1, WIPF1, WIPI2, WIZ, WNK1, WRAP73, WWP2, XIAP, XPO4, XRCC3, XRN1, XRRA1, YAF2, YIPF1, YJEFN3, YJU2B, YKT6, YPEL4, YPEL5, YY1AP1, ZBTB35, ZBTB38, ZC3H11A, ZC3H13, ZC3H14, ZC3H7A, ZCCHC8, ZCWPW1, ZDHHC16, ZDHHC19, ZDHHC20, ZDHHC3, ZDHHC4, ZFAND5, ZFAND6, ZFTA, ZFYVE19, ZFYVE27, ZFYVE28, ZFYVE9, ZGRF1, ZKSCAN3, ZMIZ2, ZMYM1, ZMYM4, ZMYM5, ZNF10, ZNF100, ZNF101, ZNF107, ZNF121, ZNF138, ZNF140, ZNF142, ZNF160, ZNF17, ZNF174, ZNF182, ZNF189, ZNF195, ZNF197, ZNF215, ZNF226, ZNF250, ZNF254, ZNF257, ZNF26, ZNF263, ZNF266, ZNF273, ZNF275, ZNF28, ZNF286A, ZNF304, ZNF320, ZNF333, ZNF35, ZNF37A, ZNF384, ZNF41, ZNF438, ZNF445, ZNF468, ZNF496, ZNF512, ZNF518A, ZNF548, ZNF551, ZNF557, ZNF558, ZNF561, ZNF613, ZNF615, ZNF618, ZNF620, ZNF652, ZNF655, ZNF680, ZNF691, ZNF692, ZNF7, ZNF706, ZNF707, ZNF711, ZNF740, ZNF76, ZNF761, ZNF765, ZNF775, ZNF782, ZNF783, ZNF789, ZNF83, ZNF844, ZNF92, ZNG1A, ZNG1B, ZNG1E, ZNG1F, ZNHIT1, ZRANB2, ZRANB3, ZSCAN12, ZSCAN31, ZSCAN32, ZSWIM7, ZUP1, ZWINT, ZXDC, ZYG11A, ZZEF1
Column: NIHMS1857929-supplement-5.xlsx-STATTIC_Diff_AS-Unnamed_2
Caption: expected downregulation of STAT3 target genes, such as IL6R, FOS, and IRF4, among others (**Table S4**)

Genes (760): AASDH, ABCA2, ABCA7, ABCC5, ABCD4, ABI1, ABI2, ABTB1, ACAA1, ACP1, ACSF2, ACSF3, ACTMAP, ACTR1B, ADAM15, ADAMTSL4, ADCK5, AFDN, AFMID, AGAP1, AGAP4, AGBL5, AGTRAP, AHI1, AKAP9, AKR1A1, AKR1E2, ALG2, AMBRA1, AMDHD2, AMHR2, AMT, ANK1, ANK3, ANKLE1, ANKMY1, ANKRD10, ANKRD16, ANKRD33, ANKS3, ANXA2, ANXA6, AP1G2, AP3D1, AP5Z1, APLP1, APOBEC3D, APTX, AQP10, ARAP1, ARFGAP2, ARFGAP3, ARFIP2, ARHGAP17, ARHGAP33, ARHGEF11, ARHGEF12, ARHGEF40, ARID5A, ARIH2, ARL16, ARMC10, ARVCF, ASAH2B, ASAP2, ASIC4, ASXL1, ATG16L1, ATG16L2, ATP11A, ATP5F1D, ATP6V0B, ATXN2L, AURKA, AVL9, AXIN1, AZIN1, B4GALNT1, BABAM2, BARD1, BAX, BAZ2B, BBOF1, BBS4, BCAP29, BEND7, BIN1, BOD1L1, BOLA3, BRD1, BRD8, BRD9, BRF1, C19orf44, C1orf159, C5orf63, C6orf52, CALCOCO1, CALML4, CALU, CAMKK2, CAMTA2, CANT1, CAPN12, CAPRIN2, CARD9, CARS2, CASP10, CASP9, CBLL1, CCDC112, CCDC14, CCDC150, CCDC159, CCDC180, CCDC186, CCDC43, CCDC57, CCDC66, CCDC77, CCDC78, CCDC88A, CCDC90B, CCDC91, CCNK, CD33, CD40, CD46, CDCA3, CDH24, CDK10, CDK11A, CDK5RAP3, CELF1, CELSR2, CENPA, CENPT, CEP164, CEP295, CEP41, CEP57L1, CERS4, CFAP119, CFAP251, CFAP410, CHCHD6, CHD1L, CHEK2, CHTF18, CHTF8, CIAO2A, CLASP1, CLBA1, CLN3, CLTCL1, CNTRL, COL6A5, COMMD4, COPS6, CPNE7, CPSF7, CRACR2B, CREM, CROCC, CSAD, CSGALNACT2, CSMD1, CSNK1E, CSTPP1, CTBS, CXXC1, CYBC1, D2HGDH, DBF4B, DCAF10, DCAF17, DCAKD, DCLRE1C, DCUN1D2, DCUN1D4, DDX5, DECR1, DENND4C, DENND5A, DENND6B, DET1, DFFB, DGUOK, DHRS4, DHX34, DIP2A, DLG1, DNAJC19, DNHD1, DNMT3B, DOK3, DONSON, DOT1L, DPH2, DPH7, DPM1, DPY19L3, DPY30, DROSHA, DTNBP1, DUSP28, EDEM1, EDEM2, EEF1D, EEF2KMT, EFCAB14, EFHC1, EHMT2, EIF2AK4, EIF4G3, ELMOD3, ELOVL1, EMID1, EML3, EMSY, ENOSF1, ENTR1, EPB41, EPB42, EPG5, ESPL1, ESYT2, ETF1, EXOC3, EXOC6, FAAP20, FAM13B, FAM219B, FAM227B, FAM76B, FANCA, FANCL, FBXO22, FBXO44, FCGR2B, FCRLB, FCSK, FDXR, FHAD1, FIGNL1, FKBP1B, FLOT1, FLT3LG, FLVCR1, FMNL3, FN1, FNBP1, FOXM1, FRMD8, FRYL, FYN, FYRD1, GABBR1, GABPB2, GALT, GATD1, GCFC2, GCLC, GDPD3, GEN1, GGA1, GGCT, GIPR, GIT2, GLMN, GMPPA, GNPDA1, GOLGA2, GOLGB1, GOLIM4, GOLM2, GPBP1, GPC2, GPR137, GTF3C5, GTPBP2, GUCD1, GULP1, GUSB, HAGHL, HCFC1R1, HCN3, HDAC10, HDAC11, HDAC7, HDLBP, HELLS, HEMK1, HEXD, HFE, HIRA, HM13, HMBS, HMG20B, HMOX2, HNRNPDL, HPS1, HYCC2, ICMT, IDE, IDUA, IFI16, IFI27L1, IFT122, IFT172, IFT27, IFT54, IGF2BP2, IMMP1L, IMPDH1, INCENP, ING5, INPP5K, INTS13, IQSEC1, IRAK4, ITGB1BP1, ITSN1, JMJD7-PLA2G4B, KAT6A, KATNA1, KCTD20, KIAA1191, KIF13A, KIF23, KIFC3, KLC1, KLHL24, KPNA5, KREMEN1, KRIT1, KSR1, LBR, LEF1, LEPROT, LETMD1, LGALS8, LMO2, LPIN1, LRCH3, LRCH4, LRP8, LRRC20, LRRC56, LRRFIP2, LSM14B, LSR, LUC7L, LYPLAL1, LYSMD4, MAMDC4, MAN2A2, MAN2C1, MAP4K4, MAPDA, MAPK15, MAPT, MARK2, MATR3, MBD1, MED16, MED24, MED31, MEF2B, MEGF8, MEIS2, METTL22, METTL26, MFF, MFSD11, MFSD12, MFSD2B, MGA, MIA2, MITD1, MIX23, MKI67, MKNK2, MLLT10, MMS19, MNMIP1, MPDZ, MPHOSPH9, MPND, MPPE1, MPRIP, MPV17, MPZ, MR1, MRNIP, MRPL55, MRPS18C, MSTO1, MTA1, MTERF4, MTG1, MTRF1, MTRR, MTSS2, MXRA8, MYB, MYCBP, MYCBP2, MYL6, MYLK3, MYO18B, N4BP2, NAE1, NASP, NBEAL2, NCAPG2, NCOA6, NCOR2, NDRG2, NDUFAF1, NDUFB8, NECAB3, NFRKB, NGLY1, NOTUM, NPAS1, NPHP4, NPIPA5, NPRL3, NSD2, NT5C, NT5DC4, NTAQ1, NTRK1, NUB1, NUDT13, NUDT22, NUMA1, NUP62, NUP98, OBSCN, ODAD1, OGFOD2, OSBPL3, OSBPL6, OXCT1, OXR1, P2RX1, P4HA1, PABPC1L, PAEP, PANK1, PAPLN, PAQR6, PARPBP, PAXX, PCM1, PCNX3, PCSK4, PCSK7, PCSK9, PDE4DIP, PDLIM7, PDPR, PEX11G, PFKFB2, PGAP2, PGAP3, PHACTR4, PHF20L1, PHYKPL, PI4KB, PICALM, PIEZO1, PIGL, PIGO, PIKFYVE, PIP5K1C, PISD, PITPNM2, PKD1, PKP4, PLA2G6, PLAGL1, PLCB2, PLEKHA4, PLEKHA5, PML, PMM2, PMS2, POC1A, POC1B, POGLUT1, POLM, POMT1, POMT2, PPCDC, PPFIA1, PPIL3, PPIP5K2, PPOX, PPP1R12A, PPP1R7, PPP3CB, PPP4C, PRAME, PRC1, PRDM15, PREX1, PRG2, PRKAB2, PRKAG1, PRMT7, PRR3, PRUNE1, PRX, PSME3IP1, PSMG1, PSRC1, PSTK, PTAR1, PTBP2, PTK2B, PTS, PUS3, PVR, PXMP4, PXN, QTRT1, R3HDM1, RAB11FIP1, RAB28, RAB3IP, RAB5IF, RAB6A, RAD17, RAD51D, RALGPS1, RANBP2, RAP1GAP, RASA2, RBL1, RBM42, REDIC1, REPS1, RERE, RETREG3, REV1, REV3L, REX1BD, RFC2, RFNG, RHOH, RHPN1, RIF1, RMDN3, RNASET2, RNF207, RNF213, ROGDI, RPP21, RPS6KL1, RWDD2B, RWDD3, RXYLT1, RYR1, SANBR, SAP130, SAT2, SBF1, SCARB1, SCMH1, SDCCAG8, SEC31B, SECISBP2, SEMA6C, SENP5, SENP6, SESTD1, SETD5, SETX, SF1, SFXN5, SGO1, SGSH, SGSM2, SGSM3, SH3BP2, SH3GLB2, SIN3B, SLC12A6, SLC12A9, SLC22A4, SLC25A42, SLC2A11, SLC33A2, SLC37A3, SLC38A9, SLC4A7, SLC66A2, SLC67A1, SLC68A1, SLC6A6, SLC7A11, SLC9A5, SLMAP, SLU7, SLX4, SMARCC2, SMARCE1, SMC5, SMOC2, SOCS7, SOD2, SORBS3, SPART, SPATA20, SPPL2A, SPTA1, SPTAN1, SPTBN2, SREK1, SRPK2, SSBP4, SSX2IP, ST6GALNAC1, ST7, STRADA, STRN4, STX16, STX18, STXBP5, SUGP2, SUMF2, SUN1, SYCP2L, SYNE3, SYNRG, SYVN1, TAF1A, TANGO2, TARBP1, TBC1D23, TBC1D31, TBC1D5, TBC1D7, TCIRG1, TCOF1, TEAD2, TEDC1, TEPSIN, TEX15, TEX30, TFPI, THADA, TIA1, TKFC, TLK2, TM2D1, TMEM107, TMEM143, TMEM145, TMEM14B, TMEM14C, TMEM150A, TMEM175, TMEM214, TMEM218, TMEM222, TMEM234, TMEM25, TMEM39B, TMEM52, TMEM8B, TMEM98, TMTC4, TMX2, TNK2, TNRC6B, TNRC6C, TOM1L2, TOP3A, TOP3B, TPCN2, TRABD, TRAIP, TRAPPC13, TRIM65, TRMT13, TRPT1, TSC22D2, TSKS, TSNARE1, TSPAN18, TSPAN32, TTC12, TTC3, TTLL3, TUBE1, TYMP, U2AF1, U2AF1L4, UBE2H, UBE3B, UBOX5, UBXN11, UBXN2B, UCKL1, UPF3A, UPP1, USP15, USP19, USP21, USP31, USP54, VPS11, VSIG10L, VWDE, WASF1, WDR27, WDR4, WDR73, WIPF1, WIZ, WNK1, WWP2, XRN1, XRRA1, YIPF1, YTHDC2, ZC3H4, ZDHHC19, ZDHHC3, ZDHHC4, ZFYVE19, ZGRF1, ZNF107, ZNF160, ZNF195, ZNF236, ZNF280D, ZNF37A, ZNF384, ZNF468, ZNF496, ZNF561, ZNF618, ZNF7, ZNF707, ZNF75A, ZNF789, ZNF791, ZNF821, ZNG1A, ZNG1B, ZNG1E, ZRANB2, ZSWIM7, ZWINT, ZZEF1
Column: NIHMS1857929-supplement-5.xlsx-SF3B1_GENO_Diff_AS_peptide_pre-Unnamed_3
Caption: expected downregulation of STAT3 target genes, such as IL6R, FOS, and IRF4, among others (**Table S4**)

Genes (489): ABCA7, ABCB8, ABLIM3, ACBD4, ACOX3, ACTMAP, ACTN4, AFDN, AFMID, AMBRA1, ANKLE1, ANKMY1, ANKS3, ANLN, APBB3, APLP2, APPL2, ARAP1, ARAP3, ARHGAP17, ARHGEF7, ARID1B, ARPC4, ASCC2, ATG16L2, ATOSA, ATP5MC2, ATPAF2, ATXN7L2, ATXN7L3, BBS9, BCL2L11, BOK, BORA, BORCS8-MEF2B, BPTF, BRCC3, BTN3A1, BTN3A2, BTNL9, C19orf12, CACNB3, CAMK2G, CAPRIN2, CASD1, CASP8, CATSPER1, CATSPER2, CBX7, CCDC14, CCDC154, CCDC180, CCDC24, CCDC88B, CCDC91, CCDC92, CCNL2, CCNT2, CD163L1, CD22, CD47, CD58, CDCA3, CDCA7, CDK10, CEACAM1, CELF1, CELF6, CENPE, CEP192, CEP290, CEP43, CEP70, CEP78, CERT1, CFAP410, CFAP70, CHKB, CIB2, CLIP1, COA1, COL6A2, COL9A3, COMMD6, COPS5, COQ6, CPSF7, CPT1B, CRACR2A, CRELD1, CROCC, CRTC1, CSNK1E, CTC1, CTTN, CYP2R1, DALRD3, DCAF6, DCLRE1C, DCTD, DDX31, DERL3, DGUOK, DHX57, DMD, DNAJC27, DNHD1, DNM1L, DNMT3B, DOCK6, DOCK9, DPY19L4, DRC4, DROSHA, DST, DXO, EDEM2, EGF, EIF2B4, EIF3E, ELOB, EML2, ENOSF1, EPB41, EPB41L1, ERC1, ETV2, FAAP20, FAM111A, FAM135A, FAM227B, FANCE, FANCL, FBXL13, FBXL2, FDFT1, FGFR1OP2, FHAD1, FLOT2, FMR1NB, FNBP4, FUBP1, GABBR1, GABPB2, GDAP2, GIGYF2, GK, GMIP, GNPTG, GPCPD1, GPR137, GRB7, GSDMB, HAPLN3, HCFC1R1, HDAC10, HELQ, HIBCH, HIRIP3, HROB, HSF2, HYI, ICMT, IDH3A, IFT140, IFT88, IKZF4, IL10RA, IMMP1L, IMPDH1, INO80E, INTS13, IP6K2, IRF7, IST1, ITGAX, ITPR1, KANSL3, KATNA1, KATNAL1, KCNQ5, KCP, KDM4C, KDM5B, KDM6A, KIAA1191, KIF21A, KIF21B, KIFC3, KRABD3, KTN1, L1CAM, LAMA5, LAMB3, LARP7, LARS1, LCAT, LDLR, LIAS, LONP2, LRRC8B, LRRFIP2, LSS, LTBP4, MACROH2A1, MAD1L1, MAMDC4, MAPK8IP3, MAST3, MATCAP1, MATR3, MAZ, MCM9, MEAF6, MECOM, MECR, METTL27, MFGE8, MFSD2B, MKS1, MLX, MMP19, MMS22L, MNMIP1, MOSPD1, MPPE1, MRPL2, MRPL9, MST1R, MTERF1, MTERF4, MTMR11, MTMR3, MTMR8, MTNAP1, MTO1, MUC15, MVK, MYL5, MYNN, MYO9B, MYRF, MYSM1, NASP, NBPF12, NCOA2, NCS1, NDUFAF5, NDUFAF6, NEIL2, NEMP1, NFATC2IP, NFIX, NFYA, NIN, NPIPB4, NPRL3, NR2C1, NR2C2, NT5DC4, NUDT17, OBSCN, ODR4, OFD1, OPA1, ORC3, OSBPL8, OXR1, P2RX6, PABPC1L, PAN3, PAPLN, PAQR6, PARD3, PATL1, PCBP4, PCGF3, PCNX3, PCSK4, PCSK7, PDLIM7, PEA15, PEX16, PFKFB2, PGAP2, PGAP3, PI4KB, PICALM, PIF1, PIGN, PIGP, PLA2G6, PLD1, PLEKHA5, POLK, POLM, POU6F1, PPARGC1B, PPOX, PRC1, PRDM15, PRR14, PRXL2C, PSME3IP1, PSPH, PTBP1, PTCH2, PTPRF, PUF60, PUM1, PUS3, QRICH2, QTMAN, RAB26, RAD1, RAD51D, RALGAPA1, RAP1A, RASIP1, RBM20, RBM23, RCHY1, RELCH, REPS1, RFX2, RHBDF2, RINL, RNF10, RNF170, RNF38, RO60, RPS6KL1, RSRC2, RUFY2, SAXO6, SCIN, SCMH1, SCN9A, SCO1, SDR39U1, SEC31A, SEC61A2, SECISBP2L, SENP5, SETD5, SF1, SFI1, SFXN2, SGSM3, SH3BP2, SH3BP5L, SH3PXD2A, SHPRH, SIGLEC6, SIPA1L1, SLC24A1, SLC25A13, SLC25A37, SLC2A11, SLC2A8, SLC35A5, SLC35D4, SLC35E2B, SLC37A4, SLC38A6, SLC43A1, SLC7A11, SLC9A5, SLMAP, SMPD4, SORBS1, SP100, SP140L, SRPK2, SS18, SSBP3, SSH1, ST3GAL3, ST3GAL5, ST6GALNAC1, ST7L, STARD3, STAT5B, STAT6, STEAP1B, STING1, STRADA, STRBP, STX2, SUGP2, SUN1, SUPT7L, SYP, TAF1A, TAF1D, TASOR2, TBC1D13, TCTN3, TEP1, TERF1, TESPA1, TEX15, TFDP2, TFPI, THOC5, THUMPD2, THUMPD3, TINAGL1, TJP2, TLK2, TM6SF1, TMC6, TMEM106C, TMEM120A, TMEM150A, TMEM168, TMEM218, TMEM39B, TMEM53, TMTC4, TNIK, TNK2, TOM1, TOP3B, TOP6BL, TPM2, TPTE, TRA2A, TRAK2, TRDMT1, TRIM16, TRMT11, TRMT2B, TSLIG1, TSPOAP1, TTC28, TTC3, TTC8, TTLL3, TTLL5, TUFT1, UBP1, UBXN11, UIMC1, USP45, VEPH1, VILL, WDR19, WDR37, WDR62, WDR73, WIPF1, WNK1, XPO4, XRN1, XRRA1, YAF2, ZBTB35, ZC3H14, ZC3H7A, ZCCHC8, ZCWPW1, ZDHHC4, ZFYVE9, ZMYM5, ZNF100, ZNF107, ZNF142, ZNF182, ZNF195, ZNF197, ZNF215, ZNF266, ZNF275, ZNF28, ZNF445, ZNF518A, ZNF561, ZNF655, ZNF692, ZNF706, ZNF844, ZNG1B, ZNG1F, ZSCAN32, ZSWIM7, ZUP1, ZXDC, ZYG11A
Column: NIHMS1857929-supplement-5.xlsx-STATTIC_Diff_AS_peptide_pred-Unnamed_3
Caption: expected downregulation of STAT3 target genes, such as IL6R, FOS, and IRF4, among others (**Table S4**)

Paper: PMC9994853 (part 2 of 3)
